Gene lists read by software from the paper's tables and supplementary files (Rummagene). Names were converted to human gene symbols, whatever the organism studied; row order is not kept.

Genes (8): CSN1S1, CSN2, GAPDH, IL6, JAK2, LBP, RPS6KB1, TLR4
Column: oncotarget-07-09652.nxml--Gene
Caption: according to the manufacturer's protocols. RNA concentration was quantified by measuring the absorbance at **2**  The primer sequences of target and internal reference genes used in qRT-PCRTLR4LBPIL1bIL6IL-8TNF-αNF-κBCSN1S1CSN2JAK2mTORSTAT54EBP1S6KGAPDH

Paper: PMC4891074
